Source: Rummagene, which extracts columns of genes from supplementary tables. Genes are given as human symbols even where the study used another organism, and not in the table's order.

Genes (1882): ARPC5L, ADGRV1, PCM1, MT-ND3, H1-5, PLEKHJ1, ARL2, LRRC75A, SLF1, PLXNA1, REC8, TMEM131, SNRNP70, CYP26B1, FIBP, TLCD3B, SPC25, UBE2D1, CNTNAP2, LRRN3, SORCS2, MAP1LC3B, SNF8, GRID2, CHEK1, CTNNAL1, PITHD1, GULP1, HNRNPK, CAMLG, PXMP2, ATAD2, NFE2L2, AFF2, ROBO2, DMD, RPL19, SERBP1, NFKBIA, SUMO2, RPS19, B3GAT2, PGM2L1, OXA1L, REST, HSPB1, GNPDA1, PFKL, TERF2IP, BAG1, ECI2, UQCR11, DCTN2, SLC25A36, VIM, MYO1B, MRPL44, CFAP298, MCAM, GADD45G, HBG2, SYT4, TSPO, PTMS, TMED3, MSRB2, KRT10, AK2, GBX2, COL4A6, CYTH2, PWWP2A, SSNA1, PLPP3, SLC25A11, PHF19, AP2S1, EMC6, BTF3, RNF175, PAFAH1B3, RBM17, GPM6B, HNRNPD, KDELR1, DRAP1, MEIS1, HMGA1, GLRX, MSMO1, PET100, MED17, KIF21A, RPL28, LHX9, EIF1B, GYPC, AKAP12, RPS18, C1QBP, CENPW, LHX5, MRPL19, CACYBP, XYLT1, CDK11B, MKRN1, DYNLT1, FOS, CELF4, DESI2, TRIR, RO60, ALDOA, NEFM, MYL6, RAB4A, BAZ1A, CCT7, RBM42, MDH2, RNF130, AKR7A2, ATRAID, RGS12, CDKN3, YWHAB, CLNS1A, MPPED2, SAT2, FGFR1, IP6K2, RNASEH2B, COL2A1, DDRGK1, ACAA1, POLR2E, MAP6, FADS1, SLC22A17, CREB5, CAMKV, AAMDC, TCF12, ASCL1, CLU, MRPL16, RSL1D1, MT2A, PRKACB, FGF17, KLHL35, GIGYF1, CCT6A, GPC1, QKI, RRM2, HIC2, SRRM4, PDPN, MRPL23, PRMT9, ROGDI, MKI67, CDC37, UBXN1, LMNB1, ZNF593, CHID1, MPG, NSMCE4A, GPS1, ZFTRAF1, RPA2, PRDX1, CHN1, GSPT2, ADGRL3, RPS21, NDUFAB1, SF3B6, CXADR, ZMIZ1, BCLAF1, TYMS, GAP43, MAP2, KLHDC8B, LHX8, SCN9A, CEP112, SQLE, MT-CO2, H1-3, RPL36, CCNA2, UTRN, THRA, RND3, MAD2L2, APLP2, LAMTOR5, RPS17, JUNB, ATP5IF1, PNMA2, WSCD1, MT-CYB, TMED2, CNTN2, PRKDC, MT-ND1, PPIF, CRELD2, H4C3, GSTO1, EFNB2, METTL26, BMERB1, STUB1, LTBP4, ROMO1, MEAF6, EPHB2, TXNDC12, MT-ND5, LMNB2, GSTP1, VTI1B, TMEM47, SACS, RPS16, SSRP1, ADAMTS18, HILPDA, DLX1, OLA1, UCHL1, ADD1, SYMPK, COXFA4L2, RCN2, NDUFC1, RPL7, IGFBP5, SIVA1, HLA-A, PCBP4, PEG3, SNRPB, PTPRS, ACBD6, CALM2, SOX6, IFT27, UBE2D3, RPS4Y1, PPA1, SGO1, SF3A2, ZNF428, RAC3, NSMF, JUND, VPS51, DPCD, RPA1, PFDN2, RPL3, MACROH2A1, ATP5F1C, TCF4, MICOS13, CRABP1, MORF4L2, C1QTNF4, OSBPL8, GLT8D1, RPS9, KLHDC2, RNPS1, NUAK1, CHMP5, RUNX1T1, AGGF1, SMIM10L1, CENPH, BTG3, ARHGAP11B, TOP2A, LAPTM4A, HBA1, MRPL11, JTB, NTM, KLC1, PTP4A1, NOL7, MAGED1, PUF60, RPL27, KLHDC8A, PSMD3, SYT1, ZNF24, NAV2, EIF3E, TBC1D19, ITM2C, ADAMTS9, RPS14, WNT7B, MDM4, EIF5A, NFIB, LAMTOR1, SUDS3, NOL4, CPSF1, RPL10A, VPS72, PPP1CB, BBLN, DNER, ZNF821, RNASEH2A, SDCBP, SMARCC1, NEUROG1, YTHDF2, ACTR3B, FTH1, KIF23, TUT4, BEX3, CCDC34, MYL12A, ACAA2, PTRHD1, CALM3, MMAB, NME3, PLEKHO1, AHI1, TAGLN2, TRIM36, ADISSP, ACOT7, VAMP2, COMMD4, HSPH1, CDKN1B, RASAL2, BOLA3, NIPSNAP2, DYNC1LI1, SMIM14, GLO1, CADM1, GPM6A, TXNIP, HBG1, HBA2, ARMCX1, ACTB, ERBB4, SNRPE, EXOC5, SETBP1, PCDH17, NOTCH1, KRTCAP2, H1-2, EI24, SCAND1, POLD2, CCDC74A, RAB2A, BEX1, EFNA3, COL4A5, HEY2, TMUB1, GABPB1, GINS2, FAM229B, RSRP1, HIGD2A, TFAP2C, UBA2, LHFPL6, PFN1, AMER2, VPS28, RABEP1, RBM39, H3-3A, CYP26A1, USP3, HSPA5, BRD3, RPLP2, EIF4H, DHPS, EN1, SCOC, IFT25, SACK1D, FAT4, WNT2B, ZNHIT1, RANBP1, PROX1, HMGN2, LY6E, NDUFAF8, SMARCC2, TRAPPC3, UTP18, DBN1, ARHGAP15, OSTC, RTF1, ANXA6, MBIP, AP1S1, HERPUD1, ILF3, FIGN, JAM2, ISYNA1, RPLP1, ZNF385B, ITM2B, SELENOS, FAAP20, CNPY2, MTUS2, H2AZ1, GCSH, LSM1, TNFRSF19, NRN1, ENOPH1, WDR83OS, RAB5C, PAIP2, TMEM230, SRSF10, MRFAP1, PRXL2A, ARID4A, DAB1, AKAP8L, VRK1, HBZ, NTNG1, KIF4A, ATP6V1G1, SBK1, TMPO, RPL41, BPTF, CCND2, UBE2E1, EDF1, POLR2J, S100A6, C1orf122, PFN2, POP7, CHLSN, PEPD, SAXO6, SNX3, CDH4, RPL12, CENPU, MCM3, SELENOH, NOP56, KCNN3, BCL7A, ARX, ENDOV, PRPSAP1, PTGES3, CBX1, DDT, RPL5, SERINC2, LMAN1, DACH1, RABAC1, PLS3, ATP6V0E2, NFIA, HNRNPAB, OTX1, FABP5, CSRNP3, FKBP4, TAL2, PYCR1, NACA, PTCH1, ADPRS, IVNS1ABP, FNBP4, FZD3, EPHA4, HNRNPA0, NEUROD1, PODXL2, LAGE3, MRPS26, FIP1L1, SLC3A2, NUSAP1, RRAGA, RALY, RNF114, SOX1, TMEM160, TCEA2, TUSC2, PDCD5, PDE1A, RSBN1L, TLE5, WLS, IFRD1, CARHSP1, FAHD1, ACADVL, BASP1, C8orf33, ANP32B, CCDC59, PGAM1, TUBB, MLLT11, H2AC20, ADRA2A, TUBB4B, IFI44L, RPL7A, MAPK10, PCP4, NELFE, POU6F2, BUD31, PARP1, DCTN3, TUBA1A, IER3, NSD3, C2orf69, PSMA7, HSPA6, COQ4, EIF3K, CENPE, ASRGL1, HNRNPH2, GLCCI1, MTHFD2L, SINHCAF, FGFBP3, NOTCH2, PRKCSH, HNRNPM, EIF3F, RAPGEF5, SPATS2L, VCP, KNSTRN, FEZF2, TMEM183A, PEG10, RRM1, CTNNB1, PLPBP, SLC25A4, FNDC5, EIF3L, TK1, EIF3J, MRPL9, WTAP, BCL11B, USP48, IDH3B, NTS, EEF1D, RSBN1, SRSF4, CRYBG3, RPL21, PHB1, RPL4, NCOR1, DMRTA2, DPP7, SAT1, CNTFR, ITSN1, CKS2, NTRK2, CNBP, STMN4, PSMD14, SSR2, RSRC1, GMNN, MTPN, DENND2B, PRKRA, ELAVL3, MFAP2, SET, RPL9, CCDC124, PBK, CYRIB, NT5C3B, HSP90B1, NR2F2, ATP5F1B, MLEC, ARL5A, RRP1B, SARAF, BRK1, FSCN1, RPAIN, RFXANK, MTDH, MAP4, TFDP2, C21orf58, HSF1, AKAP9, CALR, NUAK2, MCUB, C5orf24, HES6, RPL17, DDOST, MGMT, CNPY3, COMT, FLRT3, DHFR, TKT, TSPYL1, NDUFV1, RAB11FIP2, PGLS, SURF1, HSPA9, COMMD3, RHEB, CHCHD6, MPDZ, PTTG1, RPLP0, PKIG, PTMA, SIM1, FRMD4A, MAP1B, ARPC2, HDAC2, LSM14A, CSNK1G3, RPL26, H1-4, PHB2, TCEA1, ATP1B3, GUK1, NCAPG, CD81, RPL18, TSPYL2, SEC11C, NCKAP5, IMP3, RARRES2, SMARCA5, CDCA5, TSPAN3, SNRNP40, VMA21, NXT1, DNAJC1, SLC39A3, NDUFS8, CD99, NDUFA3, GNRH1, PDZRN4, SRRT, LIX1, SHTN1, CDON, NDUFA10, CELSR1, STMN3, KLF3, NAP1L5, ACTR1B, ADRM1, RNASEH2C, SVBP, CHD1, MRPL4, MYEF2, GMPS, HP1BP3, NEUROG2, TENM2, NUDT16L1, NAA38, H1-10, CFAP20, NES, IFT57, GABARAPL2, PCMT1, MVB12B, AKIRIN2, DLK1, TNRC6B, BNIP3, TMSB15A, SMARCB1, TFAP2A, NDC80, TMEM132A, NHLH2, PPP4C, STMP1, STAU1, BTG2, ZSCAN18, SPCS1, HMMR, FUS, GDAP1L1, ATF3, FAM241B, EHMT2, GATA3, APC2, MAGEH1, MRPS5, ORC6, DCXR, RPL23, AFDN, ADD2, GPX4, DLX2, ZFP36L1, GATM, PSPC1, WDR45B, USP11, CD63, TCF25, KIF5A, SRSF5, NR2F1, CCNB1, EIF2AK4, GLI3, MOB3B, PRMT1, ARL6IP6, KDM5B, SLC25A6, IDH2, HMG20B, PSRC1, RPL39, PIN1, RPA3, NDUFB8, PKM, PGRMC2, NDUFB1, HNRNPA1, DLL1, TERF1, NNAT, ARL6IP4, CUTA, MCM5, RPL27A, TP53, DDX54, SNCA, RGS2, MRPL55, HSPA8, STK25, MED30, SLC25A1, APEX1, STK17A, LMO3, SFRP2, LUC7L2, PDIA6, YBX1, RFK, ZFAND2A, DENR, FABP7, CORO1C, RSL24D1, KAT8, MRPL52, COL9A2, RPL29, JAGN1, NDUFAF6, YIF1A, NUTF2, EFNA4, CCDC47, SEMA5B, PSMD8, ASPH, CCT2, YIPF3, BCAT1, SCAF4, PDLIM2, SMS, PDLIM7, TP53I13, COMMD7, TPI1, H3-3B, CDCA7, SOX5, RGS16, NREP, COX8A, TXNL1, MYG1, PPAT, LIMD2, DDA1, UBXN4, TRMT10C, DENND1B, L1CAM, STX10, CSRP2, TPPP3, TCEAL3, GFRA1, FADS2, SMIM20, HAGH, ZNF462, MRPL43, ARF1, MLST8, TRAP1, HJURP, RNH1, VCAN, PEA15, SCG5, NELL2, SERP1, VAPA, BEX2, ATP6V0E1, FGFR3, RPL7L1, QDPR, AP3S1, VKORC1, CCND1, ZNF618, ALKBH7, ST13, NCALD, KIFC1, PIM1, MVB12A, CCNL1, FASN, TCF7L2, NFU1, NETO2, GAMT, KMT2A, IER2, SFRP1, EIF2S2, ARL4D, HPCA, DPF2, RPS23, ATP5F1A, APCDD1, ADAMTS6, NUDCD2, PCBP1, PIMREG, CMTM6, MAP1LC3A, ANKRD6, MIEN1, RTN3, EIF4EBP1, SGTA, TTYH1, PDCD6, HOOK2, RPS27A, RPS28, PCDH9, TCP1, EPB41L3, ARHGDIA, ERI3, GNG5, SUMO1, SP9, AK4, RPL6, NDUFS7, SSB, CRABP2, FNTA, AKIRIN1, CCT4, CDCA7L, H2BC21, PAK1, CDCA2, NUDC, NEFL, NOVA1, SH3BGRL3, HMGN1, SMC4, RNF220, CDCA4, CCDC88A, ATP2B1, MIF, POLR2L, ISCU, SCCPDH, ATP5ME, DYNLT2B, FDX1, LMO4, TSC22D1, PPP2CA, MVD, PCSK1N, LRRFIP2, MARCKSL1, ZFHX3, PTN, SIGIRR, HNRNPUL1, CCDC90B, CLIC1, TOMM20, HMGB2, ATP5F1E, STON2, NCAM1, NHP2, RPS6, SEC61B, HNRNPH1, LSM4, FNIP1, AHSA1, RPS7, MSH6, NTRK3, ECEL1, WDR54, ZNF503, SFSWAP, EBF3, CDIPT, CD151, ARGLU1, RPS8, RPS27L, MPST, HSPA1B, PKN2, CST3, ATAT1, SNRPA, ZFHX4, IRX2, ID4, EPB41L4B, HMGA2, FANCF, ONECUT2, RTN1, GNAI1, SRI, ERP29, TSPAN6, DHRSX, SDF2L1, ANAPC11, PPA2, PLK2, SST, TRA2B, TSPAN5, XPA, LYAR, RAB1A, H1-1, DUSP4, CDO1, ZFP36L2, SRRM2, PPP4R2, ATP6V0B, ILKAP, GTF2F2, CELF5, LSM7, MT-CO3, MPC2, GNAI2, PRDX6, USP1, APP, IMPDH2, RPS3A, RPL10, WASF2, MIS18BP1, GOPC, CENPA, TSG101, RFC2, COL9A3, PTTG1IP, RPS2, WAPL, REXO4, GDI1, TMEM98, TFAP2B, PSMD6, RPS5, LHX6, NAXE, YWHAZ, CMAS, GSTA4, MZT2B, SAE1, EBF2, ENO1, CRB2, PRPF31, UBE3A, NDUFB7, CNTLN, MAD2L1, CNN3, MESD, EEF2, TMEM170A, PAX6, DMAC1, UBE2C, EMC9, GET1, AURKA, ATP5MC2, HSP90AB1, ARF5, TCF7L1, LCA5, SREK1, ID2, CD24, RHOB, COPS9, RASGRP1, MAGED2, ZIC1, POLDIP2, DCC, GAS1, NT5DC2, MAPRE3, PTPRZ1, CHCHD5, C12orf57, CCDC50, INA, HDHD5, TXN, SMARCA4, CARM1, CAPZB, ID1, PGM1, THRAP3, CHCHD2, CMBL, SMC2, MT3, CDC42, SLC39A6, GADD45B, OTX2, FGFR2, MEIS2, CRIP2, BICD1, TNIP1, PDAP1, RPP25L, SMAP1, SKP1, PRR11, AURKAIP1, KIF5C, TMEM147, MANF, IRF2BP2, VMA22, LSM2, SH3BGRL, CXCR4, GGH, UBE2T, POU3F3, CAND1, TIMM17B, EIF2AK1, DCTPP1, RAN, PPP1CA, PRAF2, HIF3A, LGALS3BP, SLC1A3, PRC1, YEATS4, RAB5IF, SELENOT, GNB3, TOPORS, PLK1, ECH1, C1orf21, SF1, PLD3, H2AC12, FAT1, KIFBP, NDFIP1, EOMES, TPX2, SERTAD4, C1orf53, CLEC11A, NDUFS3, APRT, SLC25A39, RAD21, NDUFA5, NCBP2AS2, SLC25A3, PABPC1, PRRT2, PON2, DOK5, HS6ST1, DLX5, PGAM2, TIMM13, SRSF7, YTHDC1, ALDH2, EIF4A2, YWHAQ, LTBP1, SNRNP25, CKS1B, RUVBL2, NDUFS6, MAGEF1, DCBLD2, NME4, SPATC1L, PIP4P1, COA8, ASS1, PBX1, TBCA, EIF1, IGF2BP2, CDH2, CCNL2, POU3F4, NT5C, MASP1, GLRX3, RPS19BP1, LAPTM4B, OTP, COX7A2L, HSPA1A, ABRACL, BNIP3L, H2AX, NRP2, NICOL1, PPP1CC, GPC4, RPL11, TRIP6, GPX1, TUBB2B, UQCRFS1, NDUFB11, OLIG3, RACK1, BAX, RPL14, TENM3, PEBP1, FOXG1, TMEM14C, RPL36AL, JUN, SOBP, C22orf39, HYI, TMEM70, KLHDC3, PAPOLA, CCSER1, HSPBP1, HYCC1, CFL1, PAM, ZFPM2, COX5A, TRIM44, QTRT1, CDCA8, CALB2, RPL13, SLC1A2, OAZ2, DPYSL4, C19orf25, SHISA2, POU2F2, FHL1, MXD3, LUC7L, CBX6, LIMCH1, RPS13, SHROOM3, IMP4, FSD1, SYNE2, TBCC, DNAJB6, EPS8L1, POMP, MRPS34, CYC1, GAR1, MED19, MAPT, TLE4, PRDM16, NDUFB10, DUT, ATF4, RPS3, NUF2, CNOT7, ECHS1, CALD1, EIF3G, POLE4, GTF3A, HDAC3, MID1, SHOX2, LHX1, SALL1, ARPC3, HBE1, ALDH9A1, PRDX4, NKX2-1, RAD23A, EMP2, ISL1, FKBP10, TOX3, BLVRB, SLC25A5, CREBZF, SPAG16, CSTF3, NEUROD6, CHAF1A, RPL18A, ZIC4, BARHL2, RPL24, RAB3A, MORF4L1, MPLKIP, MOAP1, PPP1R15A, DIRAS3, DDAH2, SYPL1, RSPO3, NMU, CNPY1, SRP9, NEUROD2, PA2G4, CTBP1, EIF5, PRRC2A, TBR1, EN2, PHLDA1, TUBA1B, RNF7, TMTC4, PDCD4, DNTTIP1, IGDCC3, METTL23, CRYGD, RPRM, XBP1, DDAH1, EZH2, FBXL17, COL4A2, DPM3, EBF1, HSPD1, RALA, ATXN10, NUBP2, ZEB1, CSTB, MZT2A, DEK, H2BC5, PSMD7, MCM6, PPP1R17, RBBP7, SPSB3, FILIP1, BSG, FZD8, MCUR1, P4HB, SLBP, KPNA2, CLYBL, NAP1L4, PCNP, EPN1, FSTL5, EIF4E, BID, RNF26, HADH, PALLD, BEX4, TPR, BPHL, EVL, TUBB2A, DDX24, CDC42EP4, ZIC5, UBE2J2, EEF1B2, PTPRG, GGNBP2, GNG8, MRPS2, H2AZ2, RGMA, VDAC1, LITAF, PAX7, NPTXR, CLTA, COPE, TP53RK, NOP53, TSHZ2, VEPH1, CPNE3, MYO10, KLHL23, TIFA, NAA10, ELOB, STOML2, TIMP1, CALM1, RFC1, APMAP, DNAJB1, NRDC, TAGLN3, KAT6B, RPL23A, DNMT1, DUSP6, FEN1, RTN4, TPM4, MLF2, CDC20, BTG1, NR4A1, SOX11, CBLB, TGS1, ARPP21, KIZ, CCDC181, SRP68, DPYSL3, NUCKS1, EIF3H, UBE2I, PAXX, MAPK6, SMCHD1, PRKCB, CCSER2, CYB5R3, SCG2, CLPP, TRA2A, FTL, INTU, ATP5PO, BOC, FH, P4HA1, CDK4, ZNF580, SALL3, MIS18A, UROS, TOP1, RASL11B, BAD, COMMD6, PNRC1, SRSF11, KLF6, UBE2D2, GPAA1, CTTNBP2, PRMT2, OCIAD2, RPS4X, TUFM, MZT1, CKB, TPBG, RAB7A, CKAP2, PMF1, HCFC1R1, TAC1, PHIP, KDELR2, WDR18, MDK, RGMB, UBE2S, THSD7A, AIF1L, RPS15, DSTN, KIF1B, FBXO32, ARPC1A, CPNE1, NKAIN4, PAK2, SRSF2, CD82, MTCH1, KRAS, PDLIM1, FXYD7, EGLN3, SIGMAR1, CCDC107, RDX, TPM1, DBF4, B2M, CHD9, GNAI3, KCNQ3, PDIA3, DAPL1, METTL9, SOX9, MRPL34, TMEM123, SCAF11, CCNI, TET1, SOX3, FBXO21, CDK1, ARLN, KTN1, MRPL12, FAM181A, TUBA1C, NPAS3, SRPK2, MECOM, ATP5F1D, MYDGF, CENPN, RTL8C, UBC, SNRNP48, RNF5, HSP90AA1, UQCC4, AURKB, CAPG, CYBA, NDST3, ERV3-1, HMGN3, MCRIP1, SF3B2, PAX3, DCUN1D5, TADA3, ATP6AP2, CDH8, LSAMP, AP2M1, BCL11A, VGLL4, PSAT1, GDE1, RPL39L, NTHL1, DCT, DARS1, FRMD4B, SLC39A7, CDCA3, MRPL28, HNRNPDL, GPC6, MALSU1, GPRIN3, FOXP2, POU4F1, BAIAP2, PRDX5, RPS29, CNP, PHPT1, EMX2, TMEM165, PHF14, SRGAP3, SRSF9, SMC3, PCLAF, SEZ6L2, AUP1, NUP62, SVIL, LRRN1, OLIG1, NDUFA11, EIF4A3, LGALS1, HES1, DPYSL2, RAB11B, GADD45GIP1, PTBP1, NKAIN3, NSD1, EPHB3, CCN1, JADE1, ENC1, NPC2, LDHA, C12orf75, ZNF706, SLC2A1, SPARC, NDUFC2, NDUFB2, APOLD1, MCM7, CENPF, ARL4A, SAP18, ZBTB18, DIXDC1, RPS12, COX5B, VDAC2, NAP1L1, KHSRP, MAF1, SERP2, MRPL57, MCL1, TMEM59, TRIM24, ATP1B1, CCDC112, C1orf35, ACTR3, RBP1, RPL8, MT-ND2, SNRPN, NDUFS2, TAC3, UQCC3, NR2E1, MTSS1, MRPS6, DGCR6L, HSD17B10, C12orf76, GLI2, TSEN34, MCM2, ASPM, MEST, SERF2, NOTCH3, SSTR2, RPS10, FLOT1, DDIT3, FEZ1, DTYMK, NDUFAF3, MT-ND4L, HNRNPU, CCDC85B, SSR4, N4BP2L2, HNRNPA3, ROBO1, CD59, MRPL18, ID3, CTDSP2, SCRG1, LRRC61, PPM1G, UQCRC1, GSK3B, CIAO2B, FKBP1A, FEZ2, CENPM, FAT3, TRMT112, JPT1, CCDC152, ATXN7L3B, ERGIC3, H2AC25, GNG3, LRPAP1, TUSC3, EFNA5, WNT3, ATP5PB, RSPO2, DYNC2I2, CFAP97, LSM6, TCIM, DNAJC2, TFG, ADCY1, KIF11, RPS15A, MKKS, AP1S2, NFIX, FAM107A, BIRC5, MACROH2A2, NRXN3, DHX36, MRPL14, EFHD1, PPDPF, CD200, PHGDH, KIF3A, RPSA, KIF22, SPRY1, CHTOP, RCN1, GTSE1, APPL1, ETFB, ZNF511, PLEKHA5, HSPE1, YY1, ISCA2, SNRPA1, SPARCL1, CIRBP, LY6H, PGRMC1, RPL30, EGR1, BOD1, NLRP1, APBA2, LHX2, CEP15, MAGI2, DLGAP4, ZNF22, CBX5, PBX3, FBLN1, CXXC4, EID1, PSMD2, SERPINB6, HINT2, DST, SAFB, SMARCD1, RBFA, CA12, DALRD3, TMEM38B, SMARCA1, PRPF38B, H1-0, SPOCK1, UBE2G1, RPL15, SOX2, TGIF1, UFC1, FBL, SIX3, RAB6A, PPP2R1A, SULF2, REX1BD, NDN, PRELID1, POLR2I, DNAJC9, STMN2, GNB2, PYURF, TACC3, EMX1, MAB21L2, TRIM28, TMED9, SEMA5A, TMSB10, FKBP8, UPF3A, KIF5B, RPS20, EIF1AX, SDHB, TIMM29, DDIT4, TBPL1, ABCA5, KCTD6, SMDT1, POU3F2, MRPL3, CSNK1A1, EZR, CD320, ARF3, PPP2R2B, DNPH1, UNC119, RPL13A, XPR1, ARL2BP, PHLPP1, ING2, CRMP1, EFNB1, RHBDD2, ZNF219, TPT1, MAB21L1, KPNB1, TBCB, RPL22L1, NOSIP, KIF1A, FXYD6, MRPL41, CCDC28B, MRPS30, CCNB2, MSI1, AAK1, SDR39U1, SUMO3, STRAP, MT-ATP6, FDFT1, LEF1, CHMP4B, RTL8A, OAZ1, TCEAL2, GINM1, VPS4A, HEY1, KMT2E, FBXO5, COLGALT2, HNRNPA1L2
Column: 41593_2020_794_MOESM3_ESM.xlsx-4_DE_Across_Areas_By_Individual-Unnamed_14
Caption: Supplementary Tables 1–12

Genes (1590): CNOT4, S100A10, ERGIC3, MYT1L, TMEM108, PPFIA1, CDH2, DKK3, CCNB1, BOLA3, FKBP1B, PGK1, MAP6, PPA1, FASN, CAMK4, TMEM258, EPHB1, NFIB, DNAJC1, SPP1, IER2, MAP2K2, TCEA2, BRI3, SLC22A17, GBX2, C1QB, SPINK2, CYTH2, HNRNPAB, IGFBP7, RPN2, NEUROD6, DYNLRB2, NRIP1, SORCS2, DNAJA1, ICA1L, ARL6IP1, TNIK, GNB2, EEF1B2, DCLK2, SRGAP2, CTNNA1, N4BP2L2, SRGAP1, PDLIM5, C6orf62, PAF1, ANP32A, MARCKS, C1orf198, APOE, UBE2C, CST3, LMO3, CHCHD7, ZNF423, TMEM123, RPL13A, CCNB2, C1QC, SLC39A4, RBM39, RPS4X, SEZ6, CHCHD5, SYAP1, PLCB1, ZFP36, GLRX2, PRDX4, NFIX, NBEA, SRM, UQCRB, KLC1, C12orf57, UBB, RAB7A, BNIP3L, RAI14, EGR1, H2AZ1, ATP5MG, HACD3, SEZ6L2, CHD5, NDUFS7, SFRP1, CDK4, FHL1, KTN1, SYT13, HMGN3, RANBP1, FKBP7, CCN2, ZCCHC17, LPCAT1, LSM6, PPP1R1A, SEMA6A, KLHL29, TIPIN, ERBIN, ZBTB4, MAZ, MLC1, GSTM3, RPS3A, CTNNA2, SZRD1, CRYM, NRXN1, KIF26A, PIN1, TIMP3, FUS, MRPS6, MPPED2, BBLN, ZYX, MRPL18, EIF4A2, PTGES3, TSHZ2, ZNF414, SRSF3, FXYD1, BCL11A, TUBB4A, FZD7, SRGN, RCOR2, MED12, RPS19BP1, TTYH1, MORN2, CCL4L2, PPP4C, RPL10A, H2AZ2, ITM2C, RSRP1, KCNMB4, TRIR, CALM1, SPATS2L, SRP9, EPHA4, TOR1AIP2, PSMB6, CREB1, ADD2, SYT6, CUX2, SMDT1, PALMD, RAMP1, TMEM47, SCARB2, DHPS, PDLIM7, MLLT3, MAT2A, HIGD2A, NICOL1, NDUFC2, CADM2, PEG3, GNG8, LIMCH1, ARL6IP5, NOVA2, SEC61G, YIPF4, NRCAM, RNF130, C15orf40, FBXL15, MAP1LC3A, FAT1, ADGRB1, COX6C, YBX1, SIPA1L2, NDUFA13, CDK11B, UBL3, CTTNBP2, KLHL13, TUBB4B, WNK2, CLIP3, ARL5A, RPRM, DYNLL1, NASP, RIT2, NAMPT, IFRD1, NOTCH3, ADCY1, EID1, TM7SF2, CSRP2, ABLIM1, TRH, AKR1A1, PTTG1IP, TERF2IP, GSE1, FRYL, SPOCK2, CETN2, CTSB, SOBP, RAC1, TPM3, PCDH11X, ANTKMT, GDPD2, B2M, IFITM3, RPL41, HINT1, LYRM2, ACAT2, DYNLT1, PFDN1, FBXW7, COL4A2, GOLIM4, GPR162, TMEM158, HSPA8, ILF2, RPS10, MEST, RNF220, DDX46, HBG2, AHCYL1, CNN3, DCC, NUCKS1, TPM4, AGFG1, SCAND1, MBIP, EPHB6, DOK5, CCDC112, ATP2A2, SNN, ARK2C, FOS, IER5, TENM1, SLC4A7, FIGN, NDRG4, CCDC184, ATP13A2, ITSN1, UBA1, PGAP1, BCLAF1, RPL18A, HNRNPR, USP8, SLC8A1, ITGB1, RAB33A, NKAIN2, SPARCL1, PLCG2, LY6H, DNAJB11, EIF3L, C1orf35, WTAP, CD99, AKR7A2, CEBPG, IMMP1L, CCDC47, GGH, CBX6, HS6ST3, CCNH, ARL8B, FJX1, FTL, CDH4, ILK, RPS3, DNAJB1, HMGN2, CDC42SE2, SYT4, ABHD14A, CDH8, MEF2A, UQCRHL, ETFB, DNER, MGST3, MGAT4B, ZNF618, TOB2, H2AC25, UQCC2, FGFR3, SCG2, CEP112, MORF4L1, JMJD1C, CAPG, ANP32B, POLR2D, RPS5, COPA, PHIP, BEX1, H1-0, TMEM160, RNF145, NDRG2, MAST4, SYP, CCL4, CLYBL, RHBDD2, SCN2A, SERP1, EEF1A2, LAMP1, ATRAID, SIRT2, IFT22, CCL3, SH3TC1, NEO1, PSME1, RPL24, ABLIM3, PRR7, HYI, TSPAN14, DPM3, SNF8, RMND5A, GPM6A, ECHDC1, MRPS14, RFX4, RALY, PREPL, TYROBP, GTF3A, INSM1, CAPZB, DLG2, BICD1, KDELR2, TPX2, BAG1, ISCU, HNRNPU, TSPAN18, ZMAT3, RPL19, KLHL5, TMED10, RAB5B, S100A11, PNMA1, TOP2B, DYNLT2B, RBP1, SUDS3, PCSK1N, EIF1, AURKAIP1, EDNRB, NUF2, NDUFA7, BCL11B, GSTM5, AP1B1, RBM6, LIFR, LRIG1, SCAF11, SAR1B, APC2, LAMTOR5, RUSC1, PPP1R14B, RAB31, ZSWIM6, TTC28, MIF, PLPPR2, MDK, ARPP21, CKB, MFAP2, TENM3, H3-5, CACNG4, MAP3K13, ATOX1, CDKN1C, CTBP2, GNAS, NR2F2, COX7A2, RPS13, APOC1, PLTP, DDAH1, TMEM256, MICOS13, PPIA, RPS20, ATP1B1, SLC1A4, SLC25A6, LDB2, RPS27, ESD, ARL6IP4, MSRA, AGAP1, CHD3, SYNRG, EPB41L1, SALL2, SRP14, CLTA, CDC42, TMSB10, AP2B1, NISCH, NUAK1, ELMOD1, BIRC5, CCT5, TNC, MZT2A, EIF3J, PCBD1, CANX, ZNF90, TXNL1, RPL4, PCDH17, CHGA, TMED9, NACA, ETNK1, TMEM205, ANK3, SNRPE, ARL4D, MRPL33, ZIC1, GABARAP, HSP90B1, DDOST, HDGF, BLOC1S4, GPR85, NNAT, PTPRZ1, RPL22L1, NDUFAB1, TCEAL2, SHC3, ELAVL3, TPI1, POLR1D, SEC14L1, CUEDC2, TMEM147, MACROD1, MAF1, RPS24, HMGB3, BANF1, ITGB1BP1, MAPT, BCAT1, KIFC2, CPEB4, LAMTOR2, DDAH2, CYRIB, KAT6B, FAAP20, PROX1, SLC25A37, DRAP1, RPLP0, NBEAL1, SUB1, MRPL11, TMSB15A, SNX3, NME4, RSF1, PLEKHB2, PLP1, IPO9, IQGAP1, UNC5D, DPYSL3, MAP1A, THRAP3, CALR, NARS1, KITLG, JUND, RAP1A, FAM53C, ATP5MF, TMEM33, NMT1, CAMTA1, PHLDA1, TLE5, CSRNP3, HBA1, GRM5, MTUS1, MT1E, NOVA1, CWC25, PI15, LIN7B, RGS16, NDUFA1, CHD6, MDFI, COX17, CDKN2D, MAP3K2, SUMO2, MT-CO2, KLHL23, HSBP1, SARAF, HBZ, LPL, HES6, SFT2D1, CCDC85B, NECAB2, ZCCHC12, PRIM1, ID2, TMED4, EIF4A1, NDUFS6, ENC1, SHPRH, DEAF1, EIPR1, TUBB2A, ANXA5, ARL4C, ARPC5, NCAN, WDR83OS, RNPS1, AHDC1, HNRNPH3, AGAP2, RGS1, ATP6V0E1, IGFBP5, RER1, HCFC1R1, ZBTB18, ZIC4, MPPED1, MCL1, C1D, ASPNAT, AARS1, NEFM, PPP2R2A, KCNQ3, CELF1, HMGN1, SLC25A3, STMN1, BHLHE22, CAMK2B, HMGXB4, SELENOM, CDC5L, PHACTR3, LMO4, RTRAF, SLC9A6, DLX2, ATP5IF1, RPL3, USO1, NR2F1, RBM3, VMP1, FIS1, ABHD2, PPP2R2B, STMN3, EEF1D, PHF14, ACER3, PDGFRB, NPTX1, ID4, CDK5R2, NME2, INA, POLR3H, ARHGAP35, MRPL52, CBR1, S100A16, SNRPB, FZD3, SLC44A1, BTF3, LITAF, TMEM98, KIF1A, POLE4, ADGRL2, EML1, CCNI, NTRK2, RAB21, LDHB, ELOB, TMEFF2, SUMO1, ZFHX3, TOX, PTRH1, MIER1, MLEC, RTN3, RNF181, THRA, FADS2, WAC, SQSTM1, COXFA4, CHGB, ELAVL4, FABP5, COX4I1, AUTS2, DAB1, TTLL7, LRRFIP1, PSME2, RBFA, SSBP2, ARHGEF2, SOX5, PSMB7, ZEB2, DISP3, CTNNB1, SAT1, EPB41L3, SBK1, NME3, PNRC1, SYNE2, SCN9A, H1-3, UBE2S, MBP, FOXG1, RPL10, NAP1L3, TCF4, RNF182, BIRC2, CALB2, RPL36A, RPS2, TMEM132A, NPDC1, DBI, TSPAN7, RPSA, GNAQ, AK1, ASMTL, PDCD6, DPYSL5, PSMB5, ATP5PO, FN1, ETF1, NLRP1, LRP1, TUSC3, ST8SIA3, PHB1, MIDN, PLPP3, RPS9, SCN3B, NACA2, COMT, H3-3B, SATB2, FAM107B, AZU1, RGMA, PPT1, NTRK3, TMBIM6, COX7A1, NCALD, PPP1R17, DEK, NOL7, ISLR2, MT1X, RPL7A, BCAP31, RNASEH2C, CAB39, FABP7, SSR1, SNX1, ATP5MJ, CCDC28B, QKI, TTC3, AMY1A, GADD45GIP1, SAP18, PFKL, S100A6, ACAP3, MOB1A, TAX1BP1, ASAH1, FAM171A2, OBSL1, DAAM1, CDO1, EIF3E, PPP1R35, PRKAR2B, GDAP1L1, RIMS2, ENAH, LIMS1, CSNK1E, MTDH, ANP32E, COL4A1, CHST1, MRPL41, TENM4, IRS1, MT-CO3, CYSTM1, ATAD3C, NRXN2, IMPDH2, PRPS2, CXADR, PSD3, GRB2, HRAS, PAFAH1B3, HSPA5, C1orf122, NTM, B3GALNT1, SMAP1, SRSF1, TUBB3, CAPZA1, RNF115, GNG2, FXYD7, TMEM131, PCDH9, SEC62, TUBA1B, HSPH1, SKA2, CALM3, RPL14, SRSF5, PSAP, NAA38, POLR2L, RERE, RPL18, JTB, NFIA, PAX6, OLFM1, WLS, PPP1CB, CLMP, C1QA, PITHD1, SLC3A2, CD59, RUVBL1, BTF3L4, VPS28, MKI67, CBLN2, DACH1, PTMA, STRBP, APLP2, BEST1, RPL13, PCLAF, TBCB, HNRNPC, CFDP1, SRSF11, DGUOK, RAB3B, MTA1, HNRNPF, ITPR1, CDK6, ATP1B2, PAPPA2, BBX, SCOC, FABP3, CSNK2B, NLGN1, PET100, TMEM97, PGRMC1, PCDH10, CBX1, SCD5, MRPS18C, HELLS, RUNX1T1, CELF2, HDAC2, SRRM4, MYL6B, CRYAB, AMFR, FNIP2, GLUL, TRAPPC4, CD63, KMT2A, TRIL, PTRHD1, LRFN5, PSMA3, HIPK2, SNAP25, RAC3, GCSH, DCN, NDUFB7, BIN1, RPS15A, TUBB, SNRPD3, DCTN3, CISD3, GAREM1, NDUFA6, MEX3B, APEX1, TSC22D1, KRT10, NDUFB1, HNRNPA0, ATP5F1D, GPX4, CALD1, ATP5F1A, DACT1, RAB11B, CD52, H4C3, TMEM59, NEUROD2, SOX9, TUBA1A, MLLT11, LRP8, DRAXIN, ZFHX4, DPCD, CPE, THOC2, H1-10, SLC22A23, PFDN2, YWHAH, RPL5, FEZF2, FNBP1L, ID3, SSR2, SELENOK, NETO2, NDUFB8, SLAIN1, CLEC11A, COX7B, AMY2A, SHTN1, BTG1, TOMM20, MAP2, RRP12, SSBP3, CHD9, PGLS, RAP1B, DNAJB2, ACTG1, SCG5, SLC17A6, TMEM14A, COX16, RORA, UBE2E3, PABPC4, DNALI1, CEP85L, RALBP1, GSTM4, RBM23, H2AC20, CADPS, ADIRF, CADM3, KLF7, NFASC, PCDH19, SNU13, RANBP2, ATRX, GAP43, DOCK4, ZWINT, AP2S1, POMP, CHLSN, EMC6, WASF1, ATP8A2, ANKRD10, LSAMP, AMER2, NES, SHISA4, NSG2, GPM6B, DLX1, ZNF652, SPARC, MGST1, AMY2B, SELENOS, HERPUD1, TUBB2B, UBE2I, LRP3, CD24, RAB3C, VIM, TCEAL7, ABL2, GOLGB1, NUP93, MRPS28, UQCR10, PTPN1, COX8A, ATP5ME, CENPM, TGOLN2, CLDND1, ARL4A, NDN, NREP, PRKAR2A, DCX, RSRC1, RPL7, ZFP36L1, NIPSNAP2, DHX9, IGBP1, TRMT9B, GET1, ACYP1, TIMM9, ENO1, CCT3, SH3BGRL, NOP53, TMSB15B, ELAVL1, GSTA4, PRKX, SMS, NHSL2, SNX5, PODXL2, PCP4, PLXNA2, HES5, PSMA1, C1QBP, PNMA2, NDUFS4, CLSTN1, CREB5, CHL1, MIGA1, SETBP1, ZNF844, REX1BD, SPINT2, SMARCD3, XPR1, SRSF7, ENO2, SESN3, HLA-E, NTNG1, TIMM29, ZNF580, NEUROD1, NELL2, CDK5R1, BEX2, CACNA1G, CDK14, ATXN10, SCRT2, SORL1, MEF2C, DUT, VAT1L, TXN, CFL2, GSTP1, SOX2, VRK1, COPRS, CCSER1, FAM89B, RIIAD1, EZR, LRRIQ1, CENPV, JUNB, ANAPC16, C3, LRRC4B, CFAP410, PENK, HNRNPA1, EXOC1, ABAT, SMARCC1, DBN1, APLP1, LRRN3, YTHDC1, C11orf87, TM9SF2, NPM1, GNG11, HSPA1A, CHMP4B, PPM1G, EIF5A, SNRPA1, SNCA, SLC35F1, PRR36, EIF2S3, REV3L, JPT1, ATP5F1E, SLC2A1, MAP4K1, GAD2, PJA2, HBA2, DHRS7, BLVRB, PPDPF, SMC3, CELF4, MPST, FBXL5, CCK, OCIAD2, DST, TIA1, SLF1, TMBIM4, LAGE3, SPTAN1, WNT7B, REEP1, JUN, MN1, GLO1, GRHPR, TMEM132B, TSPAN13, TCEAL3, ASNS, CNBP, BTG2, NHP2, ZNF462, RPL9, NCKAP5, ZNF428, GRIA2, STMN4, SLC1A3, ADRA2A, LHX9, TPT1, ALDOA, TAGLN2, CDK1, GRID2, HSP90AB1, SEZ6L, GPC1, KMT2C, ADH5, PCNA, SNRNP70, UQCC5, RDH11, RAN, AGRN, POU3F2, ATP1A2, B3GAT2, ZIC2, ATP1B3, RAB5IF, PCBP1, IGFBP2, DSTN, NUDT16, TIMP2, MEX3A, EIF3G, MT3, LARP7, COMTD1, RPL6, NT5DC2, MRPS34, CEP170, CHTOP, BASP1, DUSP1, S100B, CCT2, RDX, ADGRB2, CALU, RPS27L, ATP1A3, HMGB1, HBG1, CPNE4, RPL38, RPL23A, MACO1, ID1, TRAM1, FUOM, AP1S1, STMN2, LDHA, TCAF1, PTOV1, MDH1, ZNF292, ROMO1, SNRPD1, TCF7L2, SDCBP, TRIM2, FUBP1, GABBR2, SLC25A4, CCDC167, PNN, ZIC5, NDUFA3, ATP6V1G1, ATP5MK, COPS9, ALDH2, NSD3, FOXP2, UXT, CLTB, GUCY1A2, SERPINH1, GAPDH, HMGB2, MAST1, CSDC2, ILDR2, SOX4, CDV3, SPTBN1, NEGR1, NEDD9, ZNF521, ELN, SNX6, KLHDC9, PBX1, TAFA5, HOPX, CRMP1, AKT3, ACOT7, TTC9B, HSPA9, DAZAP2, MYL6, CNTN1, MTPN, C12orf75, SLC38A2, KIF3C, CCND1, CTXN1, NSG1, ARL3, CLPTM1, LSM4, SOX11, POU3F1, SKIL, NDFIP1, NCOR2, SUPT4H1, TAGLN3, UBE2E2, CAMK2N2, PHPT1, BNIP3, MZT2B, BACH2, UQCRFS1, CAV1, CDC20, MFGE8, GJC1, ACTN1, MSMO1, DDR1, RHOC, TMSB4X, EEF1A1, GOLM2, HMGCS1, TSEN34, ROBO2, PEG10, DCLK1, MSI2, PKIA, MT2A, ACTR2, AK3, CFAP90, PTN, RTN4, H3-3A, COX5B, BLCAP, PFDN4, NKAIN1, TBR1, PRDX2, SMIM10L1, SCD, CDON, RPS16, NEFL, SLA, UQCRQ, NDUFA2, CCL3L3, DUSP23, PHGDH, CNDP2, UCHL1, NME1, GMFG, TRIM28, GNG5, GUK1, HUNK, PTGDS, FDPS, B4GALNT4, AKAP13, CHRDL1, HLA-A, RBPJ, SALL3, DDX21, CEP15, WASF2, VAPA, STUB1, HIF1A, NDUFS1, RPS11, SEMA3C, CA10, CENPF, UBE2QL1, XRN2, UFM1, SINHCAF, TENM2, ALKBH7, OLIG2, H2AX, NDUFAF8, TAF7, CADM1, RHEB, RPS14, PPIAL4G, BSG, MAGED2, NTS, BCAN, MEIS2, GPX1, PEBP1, NDRG1, FKBP3, CD81, RACK1, VPS35, CKS1B, SOX6, HNRNPA2B1, EIF3H, CHCHD10, EFNB3, UQCR11, RPL17, NPAS3, DIXDC1, SUPT5H, FKBP2, ENHO, BEX3, PNCK, HILPDA, SSR3, LFNG, NPTXR, RTF1, MT-CO1, MAD2L1, RBFOX1, RALYL, NT5C3B, TOP2A, COX5A, RPL11, MCRS1, MYDGF, MAGEH1, HINT2, UCHL3, PDIA4, EFNB2, RBFOX2, ARF5, DOK4, NUDT3, PNISR, RPS8, HTRA1, RPL37A, MT-ND1, CCT8, SCRG1, DENND2B, RPS7, MCUR1, ITM2B, MT-ND5, NDUFC1, RHOB, CD47, TSTD1, CHD7, EIF3F, BRINP1, PHF5A, MED13L, BEX4, NDUFV3, NONO, CBX3, GJA1, INHBA, PNMA8A, ATP6V0B, TSHZ3, HBB, CYRIA, ANKS1B, HES1, EIF4G2, PCDH8, CSPG5, RTN1, KLF6, LUC7L3, MAGED1, ARL2, KCTD12, RALGAPA1, COX14, SEC61A1, APCDD1, YWHAQ, RPS26, MAGOH, ZNF593, FLNA, OTX2, PLAC9, AKAP9, LENG8, SERINC3, FLRT2, MAP1LC3B2, HNRNPDL, ODC1, PHC3, VCAN, GRINA, CHCHD2, DCTN4, EMX1, ZNF534, IST1, CKS2, CBX5, RAMP2, EIF3K, HADHA, MANF, AFF3, CYC1, GRIA4, METTL26, PIERCE1, NDUFS3, NAA10, PABPC1, MARCKSL1, RHOA, PNPT1, CLU, COTL1, GNG12, IGSF21, EIF3D, POLR2I, NUSAP1, LTAP1, SVBP, EIF1B, BTBD3, CNTNAP2, MICOS10, SNRPN, LHX2, SYT5, MT-ND4, H4C9, SMC2, SELENOW, FTH1, HPCAL1, DUSP8, KHDRBS1, PRMT1, RPS6, SPHKAP, SYT1, CRIP2, CCND2, CAPNS1, ITGB3BP, PKM, NDUFA11, PCBP2, NOL4, FAM120A, PTTG1, ZC3H11A, ATCAY, HYCC1, FOSB, RPA3, UBXN1, QDPR, GSTK1, CAP1, EHBP1, AMD1, PFN1, RPL31, PSENEN, CYP20A1, GNAL, PUM1, NCBP2AS2, BRD9, FKBP1A, RPS29, FKBP1C, CAMKV, CXXC4, AAK1, PTMS, GABARAPL1, CSTB, DDT, IMMT, PLXNA4, NDUFB2, SH3GLB1, RNF152, ATP6AP2, KIAA1549, MRFAP1, RAB6B, POU3F3, SERP2, SYNGR3, CELF5, PFN2
Column: 41593_2020_794_MOESM3_ESM.xlsx-4_DE_Across_Areas_By_Individual-Unnamed_22
Caption: Supplementary Tables 1–12

Paper: PMC8012207 (part 2 of 5)
